Paper: PMC5226553
Gene lists read by software from the paper's tables and supplementary files (Rummagene). Names were converted to human gene symbols, whatever the organism studied; row order is not kept.

Column: oncotarget-07-49859-s002.docx-0-Genes_downregulated_by_miR-644a
Caption: up- and down-regulated genes among these three cell lines to create a ‘miR-644a signature’ (**Supplementary Table S1**)
Genes (64): ABCD1 ACLY ACOT7 ACTG1 ADCY9 ADIPOR2 AHCYL1 ALDH4A1 ANKRD17 ANXA3 AP3M1 APEH APP ARHGAP1 ARPC4 ARPC5 ARPP19 ASAP1 ASCC2 ATF4 ATOX1 ATP1A1 ATP5IF1 ATP6V1C1 ATP8B2 ATXN1 BABAM1 BCKDK BCL7B BCS1L BIRC5 BMF BMPR2 BNIP1 CALU CAMK2D CAPZB CC2D1A CD164 CDC42EP1 CDC42SE1 CDK6 CEP55 CEP57 CGN CHM CHMP7 CNOT1 DCAF7 EWSR1 FAAP100 GABRG2 GATAD2B HSPB8 IMPA1 MAFB MT1F MYH14 NKRF NPAT PANK3 SMCO4 UBE2H YTHDF2

Column: oncotarget-07-49859-s002.docx-0-Genes_downregulated_by_miR-644a_1
Caption: up- and down-regulated genes among these three cell lines to create a ‘miR-644a signature’ (**Supplementary Table S1**)
Genes (64): ANKRA2 ATXN3 CCN1 CELF1 CNOT6L COQ9 CORO1C COX10 CPNE1 CREB3L2 CRTAP CSF1R CTBP1 CTDSPL CYB561A3 DALRD3 DARS1 DBT DDHD2 DDIT3 DDR1 DENND1A DHCR24 DIDO1 DNASE1L1 DPM2 ECE1 ECI1 EDDM3B EFHD1 EIF2B1 EIF2S3 EIF3F EIF4B ELAC2 ELAVL1 ENAH ENTPD4 ERGIC1 ERGIC2 ESPN EVL EXOC4 FAF1 FANCG FARP1 FGFRL1 FOXK1 FOXM1 GABBR1 GABRG2 GALNT1 GAPDH HABP4 HSPB8 KIFAP3 MICAL2 MT1F NFYA NKRF OTUD4 PANK3 VPS26C WDR12

Column: oncotarget-07-49859-s002.docx-0-Genes_downregulated_by_miR-644a_2
Caption: up- and down-regulated genes among these three cell lines to create a ‘miR-644a signature’ (**Supplementary Table S1**)
Genes (66): ALDH1A3 BPNT2 CILK1 COLGALT1 COQ8A CREB5 DMAC2L DUT FHOD3 GC GDE1 GGA2 GLB1 GLRX GLTP GMPPA GNG7 GXYLT1 H2AX HABP4 HM13 HMG20B HNRNPDL HPS3 HSD3B7 HSF1 HSPBP1 ICMT IFI30 INPP5A INSIG2 IPO11 IQGAP1 IRS2 IRX5 ITGB1BP1 ITGB3 IYD KCTD1 KCTD20 KDELR3 KIAA1191 KIF20A KIFAP3 KLK3 KPNA6 LARS2 LIMK1 LIN54 LMNB2 LRTOMT LTBR MACROH2A1 MAP1S MAPK9 MARVELD2 MCTP1 MICAL2 NARS2 NFYA NTN4 OTUD4 P3H4 PUDP USP16 ZNF326

Column: oncotarget-07-49859-s002.docx-0-Genes_downregulated_by_miR-644a_3
Caption: up- and down-regulated genes among these three cell lines to create a ‘miR-644a signature’ (**Supplementary Table S1**)
Genes (66): ABTB1 ARHGEF19 BPNT2 CACUL1 CERT1 CILK1 COLGALT1 DGUOK FAM3C GC GCA GDE1 GGA2 GLB1 GLRX GLTP GMPPA GNG7 GXYLT1 H2AX HM13 HMG20B HNRNPDL HPS3 HSD3B7 HSF1 HSPBP1 ICMT IFI30 INPP4B INPP5A INSIG2 IPO11 IQGAP1 IRS2 IRX5 ITGB1BP1 ITGB3 IYD KCTD1 KCTD20 KDELR3 KIAA1191 KIF20A KLK3 KPNA6 LARS2 LIMK1 LIN54 LMNB2 LRTOMT LTBR MACROH2A1 MAGI3 MAP1S MAPK9 MARVELD2 MCTP1 NAA35 NARS2 NPR3 NTN4 P3H4 PUDP UGCG ZMAT3

Column: oncotarget-07-49859-s002.docx-0-Genes_downregulated_by_miR-644a_4
Caption: up- and down-regulated genes among these three cell lines to create a ‘miR-644a signature’ (**Supplementary Table S1**)
Genes (67): AAK1 AP4B1 BNIP3L BPNT2 CHST14 CILK1 COLGALT1 DCLK2 EXOSC5 GADD45B GC GCA GDE1 GGA2 GLB1 GLTP GMPPA GNG7 GXYLT1 H2AX HM13 HMG20B HNRNPDL HPS3 HSD3B7 HSF1 HSPBP1 ICMT IFI30 IGF1R INPP4B INPP5A INSIG2 IPO11 IQGAP1 IRX5 ITGB1BP1 ITGB3 IYD KCTD1 KCTD20 KDELR3 KIAA1191 KIF20A KLK3 KPNA6 LARS2 LIMK1 LIN54 LMNB2 LRTOMT LTB4R2 LTBR MACROH2A1 MAGI3 MAP1S MAPK9 MARVELD2 MT1H NAA35 NME7 NPR3 P3H4 PARD3 PUDP UGCG YWHAB

Column: oncotarget-07-49859-s002.docx-0-Genes_downregulated_by_miR-644a_5
Caption: up- and down-regulated genes among these three cell lines to create a ‘miR-644a signature’ (**Supplementary Table S1**)
Genes (66): ANXA1 BEX2 CFH DCAF4 ETF1 FYN GADD45B HBP1 IGF1R LAMB2 LTB4R2 MED16 MED20 MED28 MEF2D MEST MGLL MIF4GD MKI67 MNAT1 MPV17 MT1H MTX1 MXD1 MYB NCOR2 NDST1 NEK6 NFYC NME7 NPLOC4 NPM3 NR1H3 NRBF2 NSA2 OSBPL5 PAFAH1B1 PAICS PALLD PARD3 PDIA4 PDXK PEF1 PERP PFKFB3 PHF19 PHLDA2 PHPT1 PIN1 PIR PKP4 PLAGL2 PLOD1 PODXL POMT2 PON2 PPFIBP1 PPIL1 PPP1R7 PRKCA PRUNE2 PSMA4 PSMD7 PTPA SNU13 YOD1

Column: oncotarget-07-49859-s002.docx-0-Genes_downregulated_by_miR-644a_6
Caption: up- and down-regulated genes among these three cell lines to create a ‘miR-644a signature’ (**Supplementary Table S1**)
Genes (65): AMFR ATP6V0A1 CAPRIN2 CYP4B1 ELF4 FYN GRPR HBP1 ITPR1 LAMB2 MDN1 MNAT1 NDUFB4 OFD1 PALLD PSORS1C2 PTP4A1 PXDN PYCR1 RAB11FIP5 RAB15 RAB22A RAB28 RAC1 RALBP1 RARA RBM15B RCE1 RHOBTB2 RIC8A RNF130 RNF4 RPL23A RPL32 RPS28 RPS6KA3 RRP36 RTN3 RTN4 RUFY1 S100A16 SAMM50 SCAMP3 SEC16A SEC24D SEL1L SELENON SFT2D3 SFXN2 SH3BP4 SH3GL1 SIRT5 SLC12A8 SLC25A22 SLC25A23 SLC25A44 SLC2A1 SLC30A5 SLC31A1 SLC40A1 SLC44A1 SLC9A1 SNU13 VHL ZSCAN2

Column: oncotarget-07-49859-s002.docx-0-Genes_downregulated_by_miR-644a_7
Caption: up- and down-regulated genes among these three cell lines to create a ‘miR-644a signature’ (**Supplementary Table S1**)
Genes (66): ACSM3 ARL5B COPG2 CREBRF DHRS3 ELOB FBXO10 GDF15 GRPR IPPK ITPR1 MCL1 MDN1 NACC2 NDUFB4 NR2C1 OFD1 SMAD5 SMAP2 SNX3 SNX5 SPDEF SPRED2 SPRY4 SPTLC1 SPTLC2 SRA1 SSH3 SSR1 SSR2 ST3GAL1 STRADB STX6 SUOX SYNCRIP TDP1 TFAP2A TIMM22 TMEM117 TNPO1 TOLLIP TOR1A TRIB3 TRIOBP TSHZ1 TTLL5 TUBA3D TWSG1 TXNDC5 UBE2D4 UBE2L3 UBE2N UBE4B UGDH UGGT1 UGT3A1 UHMK1 UQCR10 URM1 UROS UXT VIPAS39 VKORC1 VMA21 VPS18 ZNF224

Column: oncotarget-07-49859-s002.docx-0-Genes_downregulated_by_miR-644a_8
Caption: up- and down-regulated genes among these three cell lines to create a ‘miR-644a signature’ (**Supplementary Table S1**)
Genes (28): ABL1 ARFGEF2 BABAM2 CITED4 DCUN1D3 FAM13A GATAD2B GDF15 IMPA1 IPPK MAFB MCL1 MYH14 NACC2 NPAT NR2C1 PTGR3 TUT4 UBE2H VPS28 VTI1B XRN1 ZDHHC18 ZMAT5 ZMIZ1 ZNF35 ZSCAN31 ZSCAN5A
